Gene lists read by software from the paper's tables and supplementary files (Rummagene). Names were converted to human gene symbols, whatever the organism studied; row order is not kept.

Genes (7): PRKAB2, PRKAA1, PRKAA2, PRKAG1, PRKAG2, PRKAG3, PRKAB1
Column: fcvm-12-1638515.nxml-Table_1-Gene

Paper: PMC12370717
